Paper: PMC7658212
Source: Rummagene, which extracts columns of genes from supplementary tables. Genes are given as human symbols even where the study used another organism, and not in the table's order.

Column: 41598_2020_76278_MOESM9_ESM.xlsx-S_Tab_6_KEGG_pathways-ID
Caption: A. invadans. In the organismal systems category, the majority of DEGs (390, equivalent to 72.**6**)  Supplementary Information
Genes (29): F11R, CANX, ARHGAP35, CCR4, VCL, LGMN, GNB1, PTK2B, HSPA4, NCF2, CLEC4E, RAP1A, CCL14, CTSB, IRF1, JUN, PTK2, CEBPB, TRAF5, CTNNB1, JAM3, CRK, XCR1, B2M, CD74, MMP13, ELMO1, CXCR4, NFKBIA
